Gene lists read by software from the paper's tables and supplementary files (Rummagene). Names were converted to human gene symbols, whatever the organism studied; row order is not kept.

Genes (6): C6, C3, C5, C2, C4A, C7
Column: 13063_2024_Article_8415.nxml-Table_2-Clinic_number

Paper: PMC11378626
